Source: Rummagene, which extracts columns of genes from supplementary tables. Genes are given as human symbols even where the study used another organism, and not in the table's order.

Genes (11): TLR9, NLRP3, TLR2, NLRP1, AIM2, TLR3, TLR4, TLR5, RIGI, P2RX7, TLR1
Column: fimmu-09-02379.nxml--PRRs
Caption: on DCs that enable the differentiation of antigen-specific T cells into protective effector TH1, TH**2**  PRR agonists and consequent cell death programTLR1TLR2TLR3TLR4TLR5TLR9CASPASE-11NLRP3NAIP/NLRC4AIM2NALP1PYRINP2X7RIG-IDAI (DLM-1/ZBP)

Paper: PMC6232773
